Paper: PMC10556055
Source: Rummagene, which extracts columns of genes from supplementary tables. Genes are given as human symbols even where the study used another organism, and not in the table's order.

Column: 41467_2023_41999_MOESM4_ESM.xlsx-Figure_3B-Unnamed_0; 41467_2023_41999_MOESM4_ESM.xlsx-Figure_3B-Unnamed_5
Caption: Source Data
Genes (5): TJP1, CLDN4, CLDN23, CLDN2, CLDN3
